Source: Rummagene, which extracts columns of genes from supplementary tables. Genes are given as human symbols even where the study used another organism, and not in the table's order.

Genes (1350): CEP43, CNOT1, EIF3L, IQCN, CDK6, RPL37, FAM13B, FAM120B, DPM3, EAF1, MAU2, RPLP2, UBE2F, RBPMS2, EPHA2, ACAP1, MTCL1, BRWD1, CCT8, ZNF618, CKS1B, OR6J1, PPIH, SLC39A9, TRMT61A, BBIP1, CCDC102B, SATB1, CDH1, RPE, RAB8B, B3GAT3, JUN, PSMG3, RBM15, METTL27, MED16, GINS2, RNASE13, WDR4, ORC3, TIMP1, CCL1, TRMT112, FLNA, WDR82, SMARCD3, CFAP69, TGFBR3, ZSCAN25, DPF2, SLC4A7, CYB5R4, LRRTM3, AASDHPPT, LINS1, GPI, REV3L, TENT4A, MYH2, SLC31A2, SMC3, GOPC, ATP6V1C1, DDX27, XTBD1, COX6B1, PALB2, TINAGL1, NDUFS8, EXTL3, DYNLT2, CDK3, MIER3, MFSD6L, PIGY, ZNF664, NXNL2, SYS1, UBE2N, MGAT1, C18orf21, WDR44, PTPN6, NHLRC2, SLC24A5, RAD17, SLC43A1, SHISA5, HAP1, TMEM132B, CCDC40, GCLC, MRPL2, TBC1D20, RBM18, HAPLN2, ADAM12, MOCS3, CFAP251, MAGEA12, DERL2, ELP3, FRS2, ATP6V0C, CHTF8, OR1M1, DDI2, BCL6B, MED19, TEDC1, DSCC1, FABP3, PLEKHH3, NEDD1, STK33, NET1, AURKB, ATP5F1C, DNAH2, ERCC3, NME7, FRYL, PTDSS1, ZMAT3, TRNP1, COQ10B, HAUS2, C12orf43, RPS27L, PPP6R3, CHAF1A, APLP1, FGFR3, MBTPS1, QPRT, DBI, ZNF780B, PTPN23, CYB5B, ELP5, PTCD3, MSLN, FURIN, ZC3H13, HOXC4, FDX1, SUPT7L, HIF1A, IGF2BP1, RAB6B, MICAL2, CDC26, HIPK4, NCAPG2, ING5, DHRS13, CCNB1, IFNAR1, MON2, TSHZ2, ZZZ3, SMARCC1, FBXO41, FRZB, MARCKSL1, H2AC7, GNE, HMGCS1, URM1, RNASE3, ZNF654, ROCK2, URI1, CBLN4, PSMA4, PUSL1, PVR, CDX1, METRN, COG1, CIRSR, RPP14, DPH6, SRPRB, GPS1, PJA1, PRAMEF1, MIF4GD, MTX2, COMMD2, KEAP1, MRPL41, RPS6KA1, STK38, SKOR2, KCND3, ISYNA1, CRTAP, MTERF3, RFFL, CREBBP, YWHAH, EMC4, PAWR, MRPL23, PDCD10, TTC1, TMEM239, NSMCE1, TRAPPC13, SPEM2, MPPE1, VRK1, MRPL15, KATNA1, SEMA3F, LASP1, KRT18, PRDM5, ZFP64, TXNDC5, PROCA1, RUVBL1, WDR83, ARID1A, RAB22A, PGPEP1, CALR3, IFNAR2, NPHP1, PMM2, RAC1, MRPL43, DDX3Y, MED7, TRPV2, CABIN1, RHCE, GTPBP10, CACNB1, EFHD1, RPS25, TIMM13, ACAT2, CPAMD8, COA7, CEP152, WDR76, TRAF3, MAPDA, RAB11FIP3, SMARCC2, METTL14, RAPGEF5, CACNA2D4, SHD, PLPP1, H4C9, DSE, ANKRD22, IGF1R, VPS51, XK, UNC119, KIF2A, GPR160, TET2, PRMT5, AZIN2, TMEM167A, RAPGEF2, AP2M1, ACSL3, H4C4, PMAIP1, USP11, DCLK2, SPC24, RRM2, PHF19, DIRAS1, COPS7A, PSIP1, TRAF4, VAMP8, REC8, SUPT4H1, SLC20A1, SMARCE1, SGPL1, ZNF594, RAD21, COMMD4, EPOP, USP8, DDR1, EEF2, UBE2J1, PPM1D, UBB, GET3, GPR12, RPS10, SMIM10, METTL1, RIC1, TFAP2C, POLR3H, MRPL17, ICAM2, PLOD3, MRPL57, CFAP410, CDK2, LONP1, MMP16, THSD4, TRPM7, JAG1, ZNF417, ARL17A, SNAPC1, RND3, BRAP, VPS33A, RAB6A, ARFRP1, ERCC6L, KANSL1, PRKRA, POLR2L, BCL2L2, MRPL46, MVK, PSEN2, B3GNT7, MRPL33, COMMD7, GSS, ARPC4, CCNE1, GMPS, VPS53, RDM1, TFRC, COMMD10, RBBP6, LRPPRC, SNCAIP, PPP2R5C, TP53I13, POLR2D, WDR24, WDR43, GLTP, CTR9, ADAM8, PSMB5, UBN1, FASTKD5, ARF4, SAR1A, FGF2, SUPT20H, EFR3B, CEP76, CALML6, NAP1L3, SYTL2, TBC1D16, MED30, SLPI, APH1A, TBX6, MAP3K10, RGP1, EVI2A, RPS4Y1, MED9, HACD3, WNK1, BCAM, CBX4, NR2C2AP, VPS35L, ZNF365, PGS1, FITM1, ZNF583, IFIT1, ADAMTS10, GZMM, FAM111A, RAB2A, KRT28, SF3B5, NAMPT, ATP6V1G2, LLPH, MINPP1, KDM5A, MRPL22, APOO, SERPINB5, SCAP, LRRC46, VPS39, SYVN1, SH3GL2, MFGE8, SLC23A1, BDNF, SAMD12, MBL2, GOLGA7, RNF8, SLC5A5, STAT5B, NPAS4, PVRIG, RPL5, MGAT5, MSANTD3-TMEFF1, CLASRP, CTU1, WDR20, QTRT1, CD226, PDE4A, EPHB6, PLSCR1, MDM4, DHX35, RAB2B, LGALS9, LAMTOR1, CARS2, IFI30, SPRING1, WASHC3, CIMIP7, PALM, P2RY11, SAP130, ESCO2, ZNG1F, SLCO5A1, BRD8, WTAP, CLIP2, MYBL2, MEN1, SPTSSA, PLXNB1, COPS3, FANCM, FUCA1, THBS1, HMGCR, CDC123, RCAN3, CCDC22, TRAIP, PGK1, ADGRF1, TIMM29, TCAF1, TMSB15A, MED13L, MYOZ1, HUS1, RNH1, EXT2, SRRM4, MSI1, GEN1, LCN2, ZNF492, PTEN, IRS2, GPSM3, PPP1R15B, SEZ6, GDPD1, TAC4, RPL30, NT5C3B, ADAMTS6, TERT, FSCN2, TTC4, MYH10, CD28, CLEC17A, TSSK2, PPP1R27, DCPS, MIPEP, LRRC75A, MARCKS, ITGB1, TADA2B, RPL12, EPAS1, CNIH2, EYA4, COX17, PALD1, CDIPT, RFTN2, ARMC7, PLEKHM1, SSU72, RBBP7, RNF40, SS18, TMX2, CHRM5, ZNHIT3, MICB, GART, SLC35G1, SIN3B, ZNF98, ATIC, DUSP29, BCL2L13, PMVK, CFAP97, JPH4, PIK3R5, DHFR, KAT6A, PRSS22, SF3A1, USP22, PACSIN3, SFT2D1, KATNB1, LGALS1, TFG, AKT2, KHDC4, SIN3A, MFN2, UBAP1, ZNF638, RICTOR, TMSB4Y, SOD2, FMNL1, WSB2, MRM1, PELO, CCP110, ANG, RPS13, ZNHIT1, TGFBI, RPL15, DPY30, CD164L2, RDH12, TMEM200C, MTOR, AREG, MEF2B, C1orf122, RAB3A, TRAF3IP2, PTPRC, VPS8, CLEC2B, TPM1, XRCC2, ZNF74, CDC25B, TMEM101, TLN1, OIP5, MATN2, SLC25A24, CDR2L, RAN, DHRS1, LGALS4, RPIA, RELA, ATP5F1B, CKS2, TLCD3B, PDZD4, BCL2L2-PABPN1, MS4A3, MTIF2, ARPC3, TBXT, MRPL20, LCMT1, PAXIP1, H2AC8, TTC22, PYCR1, OR7G1, AMOTL1, MAGED4, CFDP1, NHSL3, STARD4, MRPL32, CCDC178, ZMYND8, KLHL32, AAGAB, MED8, DNAJB5, RTCB, ANKRD65, YJU2B, USP39, TUBD1, UBN2, CEP295, MED1, VANGL2, LIMD1, H4C15, SPPL3, PDK2, CNTNAP1, CAV1, KNTC1, MRPS9, SYTL1, CR1, OR7A17, AFF3, SEC23IP, MYO1B, RASGRP4, KRT9, PTPA, STAG1, SPHK1, HAPLN4, IFI6, GP1BA, DAPK3, CNPY4, UNC50, MRE11, ZNF543, SREBF2, PTPRH, MGST3, TM9SF3, CIT, HMGCL, VPS45, PPAT, TRIM36, AGTRAP, TMC6, DACT3, EEF2KMT, DVL1, ADGRG7, PRAMEF11, KARS1, BLNK, PCGF2, ELP2, GLCE, ALG13, PFN2, VCP, SLC38A3, VPS37A, RNGTT, TRIP11, VPS41, BRI3BP, PDK1, MRPS24, TMEM119, KIF20B, SLC35B2, KRTAP4-8, ROMO1, PEX13, MAP7, DOCK10, MAPKAP1, APOE, ANKRD52, KIF14, BABAM1, RRAGB, SLC25A10, AP2S1, WDR77, PRKRIP1, KAT7, COMMD3, RNF168, ELP1, DHODH, OR7D4, MTHFD1, SDHB, HS3ST3A1, PSME3, COPS4, TADA3, HEMK2, ZNF443, SYNPO2, EIF6, HSPE1, TSC1, PLK4, OR2W1, RCVRN, PRDM15, C11orf68, DIS3, TMEM87A, HS2ST1, HEXIM2, CD52, CHD8, INO80B, UGT3A1, FBXL17, PARM1, PDSS1, ING2, PFKP, FAM222B, SDF2, RAB14, SLC7A10, VPS52, ZNF682, ATXN7, LTB4R2, CBLL1, MRPS6, CSE1L, LYPD3, CFLAR, IDH3A, TAF5L, DPF1, IPPK, SCNN1D, NMNAT1, AHNAK, EPSTI1, HEATR1, VPS54, PBLD, TGFBRAP1, RPL19, H3C1, POMGNT2, H2AC15, TIMM44, HTRA2, NKAP, MBTPS2, CCND1, PLPP7, PTPMT1, PAPSS2, ADAMTS20, COPS8, TAF6L, FDXR, PSEN1, MED24, ACBD4, DNAAF4, ERICH5, BRD2, WIPF1, GGNBP2, AKT1, TMEM161A, SLC16A2, SYNC, DCTN4, AP3B1, TRPT1, XRN1, SEC61G, CTH, CENPX, SURF4, GP1BB, KDM8, LAMTOR2, PSMA2, PTPRT, CCS, JADE1, RNF149, NIPBL, TRAPPC12, TARS2, SCGB1C1, CAND1, STAG2, ITGB1BP1, CLPB, CCDC88A, ZNF84, AHCY, TUBE1, H2AC13, PPP6C, PIANP, DDX11, TCP11L2, EMSY, GDI2, NAGLU, PSCA, IL1A, RPRD1B, MEX3A, SNRNP200, NME1, ZFP37, TGFBR1, TRIM3, ZNF91, TIPRL, ZDHHC8, CD93, IMPDH2, ZNF750, CCDC47, CLEC5A, POLE3, RAB7A, TRUB2, HTT, ZNF281, GARIN5A, RPL23, BIRC6, ZNF85, RAD9A, PRR16, CACNG4, SREBF1, FOXRED1, LRRC8B, PYCARD, ECHDC1, HJURP, SKI, OXLD1, GALK2, PGLYRP3, HELQ, HSPA9, SYAP1, KCNJ13, CXCL16, VWA1, FOSL1, SOD1, ELP6, RPL17, RFC3, TBC1D7, STOX2, TSPAN14, ELAC2, RRAGC, GORASP2, C6orf118, PLOD2, INTS13, GJB3, NLRC3, SYMPK, LAMTOR3, RCOR1, AK6, CAMKV, MCM8, PSMD9, CFAP70, CENATAC, MED25, MLX, MLEC, PRELID3A, ZFY, BMF, PSMA1, YES1, BRCA2, MAN2A1, WASHC4, IGSF9, ATP5MF, GPATCH1, VPS18, SLC39A2, NANOS3, H2AX, PAICS, ADSL, MED13, CHRNA4, DPH3, LOXL2, CDC42, UTY, LENG1, POTEG, PMEPA1, CBX1, PIK3CA, PGM3, GULP1, RAB5C, TERF1, ATXN2L, UBC, C2CD3, METTL3, DPAGT1, ZNF217, CCDC6, POC5, TFAM, SCD, MSH5, NPRL2, PSMB1, EDA2R, WASF2, DNAJC11, DEPDC5, RBBP4, SCRT1, ATPSCKMT, TRIP10, WDR27, BUB3, F8A1, UXS1, SOST, FBXL16, TMEM88, ALG3, POGLUT1, PLPPR3, USP17L12, TOPBP1, TP53BP1, TMEM253, CNOT10, CPAP, CYP4F22, SLC6A6, PLK1, ZNF629, FKBP10, OXSM, ARID1B, IER5L, FDPS, TNF, ABHD4, UPK1B, TIMM23, RNF223, BCL2L1, NEK1, RMI2, COPS5, GCH1, KIR2DL4, SSC4D, INO80E, CHEK1, SLU7, SPDEF, LYRM9, DTYMK, CEBPA, CCDC120, PSMC3, TMEM102, BIRC2, TRAF2, ALDH2, RASAL3, RNF31, HNRNPL, ABCA5, RPS6KA5, CINP, B4GALT4, SASS6, SNRPB, CCNI, ZNF728, NCAPD3, CTXN1, POLE4, TUBB6, ODAPH, CYTIP, ARHGAP11B, N4BP1, ZNF554, ZBTB20, CMAS, RAD23A, PARD3B, CFAP210, CEP192, SEC14L1, CWF19L1, ZFP36, ATP1B2, EPS15L1, ELL2, RBSN, COL6A2, ARPC2, MLLT1, CD53, UBE2J2, TADA1, EMC2, S100A8, TMEM243, OXSR1, LEMD3, ADAT2, SSRP1, CCR1, BORA, CHEK2, OST4, ITGA2, CKMT1A, MAP3K7, USP28, POLR2I, FNIP1, SSBP4, MED23, H4C3, KMT2A, PDZK1IP1, AUP1, MRPL39, FLCN, RRAGA, CNOT11, FCGR2A, ZNF772, METAP1, GMPPB, H2AC4, TSSK6, LSM12, LRRC3C, AURKA, STX8, BRK1, COASY, VPS50, ANKRD49, PFAS, MFSD11, USP5, PPCS, FANCG, CUL2, TPI1, ACSL4, HPD, NRG4, RRBP1, ARL5C, NMT2, PRKAB1, HSD17B11, USP9Y, DPM2, PIK3R1, DBF4, PPIL4, MVD, PPP4R2, GLS, ABCG1, RNASEH2C, NCKAP1, SLC25A47, SUPT5H, SDHA, TEDC2, SLC29A4, TRIM40, PSMB4, CEP135, MRRF, PLAA, GATAD1, PISD, ARHGEF5, MORN4, ELOB, SLC25A44, OTULIN, JTB, ABI1, RSAD1, SKP2, PDE7A, EMC3, ACTR5, ISG15, NHP2, CENPS, DNTTIP2, YIPF5, RAB3GAP1, GPR142, EEF1AKMT2, YME1L1, TAF1L, POLR2C, GBF1, GATC, NBN, UBP1, TLCD1, GABRB3, LPCAT4, MDM2, KANSL2, DDIT4, CDC6, ADPRHL1, GALNT13, VHL, EMC1, IFI35, PSMD7, SCYL1, TEX2, SRP54, MON1A, MED17, TMEM147, CDK7, CMPK1, CELA3A, MDC1, FCGBP, ATR, MUCL1, PTK2, PHF12, FAAP24, KAT6B, GNB1L, MIOS, SLTM, SKIL, OR2A25, GALK1, COMMD8, CIP2A, SGF29, DNAJC3, KHDC1L, NSRP1, POP1, ECI2, TLCD5, TNFAIP1, C1R, IFI16, DERL1, FBN1, PGD, C1QTNF12, DNAH9, DDX3X, RIGI, GOLGA8R, HIF1AN, PPCDC, EPB41, OCIAD1, SYT4, RPL11, LMTK1, RNPC3, RGS12, ITGA5, C5orf34, CDKN1A, LIN28B, ANGPTL8, INTS12, POLG2, BLM, DBF4B, ABCD3, KLHDC3, STAT2, NPC1L1, ANKHD1, BIN1, CLTC, TAF11, RAB21, PHF5A, CDC20, CTDNEP1, SLC4A3, MRPL48, TP53, OR2AP1, CRLS1, KLHL10, ZMIZ1, UMPS, MPDU1, PALM2AKAP2, RHNO1, ATP1A3, SELENOK, ATM, NKAIN1, ATP5PD, IKBKG, VIRMA, RSU1, IWS1, EID1, DOLK, EIPR1, OSCAR, LAMTOR4, RFK, IKZF1, TKT, TWF2, MYEOV, PRKAR2B, ARL3, EIF2S3, COL4A5, H4C1, SLC10A6, ZNF684, FAF2, CD70, TRAF3IP3, TASL, GAR1, MTF2, BCKDK, PDPK1, ADSS1, CAD, CCND3, PLAC1, PLXNA2, CPO, TVP23C, PSMA3, CHTF18, C14orf119, USP7, IFITM1, FLII, ROCK1, FGFBP1, STIL, KTI12, CIDEA, SMARCB1, TSC2, C1QBP, EMC7, RRP9, FZD2, FKBP11, TBX18, MT1HL1, FBXO5, VMA22, TLK2, B3GNT3, PAGR1, WASHC5, HK2, MED12, MPC1, CNPY2, ITPKB, ALG9, PRDM7, EIF1AY, RBM38, NCSTN, VMP1, TUBA1A, ANAPC11, SLC10A5, CARMIL3, MMGT1, CTU2, AIRIM, LMCD1, HDGF, GCOM1, MEF2D, RCSD1, MED10, RABGEF1, UGT2B10, VPS72, YRDC, POLR3B, KRT13, ILK, CTPS1, KDSR, ADSS2, DPH5, IL27RA, TMEM62
Column: media-3.xlsx-Screen_hit_analysis-feat_gene
Caption: lone mutational predictor was a PIK3CA hotspot mutation predicting PIC3CA requirement in DIPG cells (**Table S2**)

Genes (177): VPS51, SPINT1, CERS4, CAB39, STAG2, CCNL1, DSCC1, STK11, CDC26, WFIKKN1, METTL3, RRAGA, FBXO42, CEP120, GINS2, USP18, RTTN, RAB6A, IER3IP1, KDM1A, EIF3K, MED16, AHCY, TADA2B, PFN1, RHNO1, NCKAP1, UBE2M, MED10, RIC1, SLC35A1, UBE2O, IMPDH2, CENATAC, METTL1, MAD2L2, CYB5R4, PIK3CA, MLST8, BLTP2, DNTTIP2, CISD3, CNEP1R1, TIMM13, AP3D1, EGLN1, EFR3A, SYNPO2L, HEATR1, ASF1A, COPS4, COPS2, KATNB1, MEAF6, MAP3K7, PITRM1, URM1, CCNC, TAF5L, VTN, CEBPE, GMPS, IK, NUFIP1, LAMTOR1, PPCDC, PPP6C, METTL14, STX2, ZNF148, KIF2A, RAB14, TBP, KANK4, SRP19, TFAP2C, CENPA, UBE2G2, ARID1B, EP300, SKIC8, SCAP, TSC2, MVD, FLCN, MAT2A, ELP1, TGFBR2, UMPS, TXNL4A, NMT1, SRCAP, MDM2, IFIT5, TSC1, SUPT16H, VEZT, LRPPRC, EGFR, ZFX, RNMT, RMI1, OXLD1, TRAF2, MCL1, DIAPH3, ARID1A, PSENEN, USP14, FAU, RAB1A, H2AC12, ISYNA1, MORF4L1, ALG12, GLP2R, NKIRAS2, ATRIP, INO80C, SREBF2, PGP, MEF2D, ARL1, GMPPB, RPRD2, YTHDF2, FGFR1, SUDS3, CNOT1, POP1, PGD, TM9SF3, NCAPH2, PPIL3, GPATCH1, CCND3, FOXM1, H2AX, CENPS, CNOT11, WDR83, DNAJC7, HGS, EMC6, MBTPS1, NHLRC2, METTL23, ADAR, MED15, MPRIP, COMMD3, STRADA, CCNE1, KIFBP, ATP1A1, FBXL12, ACO2, MTG1, ZNF737, ATP6V1G1, GTF3C2, HDAC2, POLE4, RAB21, WASHC3, ROMO1, DNLZ, YME1L1, MDC1, SSBP4, SNAPC5, VPS45, PSMC4, KBTBD2, NAA38, PAGR1, RBSN
Column: media-3.xlsx-Screen_hit_analysis-target
Caption: lone mutational predictor was a PIK3CA hotspot mutation predicting PIC3CA requirement in DIPG cells (**Table S2**)

Paper: PMC9881972 (part 2 of 2)
